Gene lists read by software from the paper's tables and supplementary files (Rummagene). Names were converted to human gene symbols, whatever the organism studied; row order is not kept.

Genes (47): RPA2, PRKDC, LIG1, MRE11, POLB, RAD52, APEX1, GADD45A, XRCC4, BRCA2, RAD18, FEN1, RAD51, ATM, ERCC8, PCNA, XRCC6, PARP1, ATR, XPC, NBN, ERCC1, LIG4, FANCA, POLD1, POLA1, XRCC5, FANCD2, TP53, CHEK1, ERCC5, XPA, POLH, GAPDH, GTF2H1, CHEK2, LIG3, ERCC4, RAD50, ERCC2, POLK, RAD17, GTF2H3, XRCC1, ERCC6, ERCC3, BRCA1
Column: 12885_2016_2647_MOESM2_ESM.docx-0-Gene

Paper: PMC4974671
